Paper: PMC4380208
Gene lists read by software from the paper's tables and supplementary files (Rummagene). Names were converted to human gene symbols, whatever the organism studied; row order is not kept.

Column: ijmm-35-05-1189.nxml--Gene_or_locus
Caption: a generalized linear mixed-effect model, with adjustment for age, gender, BMI and smoking status (**Table VI**)  Association of polymorphisms with systolic, diastolic, or mean BP in all individuals or individuals not taking any anti-hypertensive medication analyzed for 5-year longitudinal data with a generalized linear mixed-effect modelAll individualsFAM78BBTN2A1PDX1LLGL2Individuals not taking any anti-hypertensive medication
Genes (9): BTN2A1 CELSR1 LLGL2 PDX1 ALPK1 F7 FAM78B THBS2 ILF3
